Source: Rummagene, which extracts columns of genes from supplementary tables. Genes are given as human symbols even where the study used another organism, and not in the table's order.

Genes (7): F3 F2 F8 ATP5PF F5 F7 F9
Column: jvetres-67-3-jvetres-2023-0038.nxml--Finisher_farm
Caption: weight of 28.5 kg, the pigs were moved to one of the finisher farms (**Table 1**)  Farm descriptionsF1F2F3F4F5F6F7F8F9

Paper: PMC10541668
